Paper: PMC13792946
Source: Rummagene, which extracts columns of genes from supplementary tables. Genes are given as human symbols even where the study used another organism, and not in the table's order.

Column: 41590_2026_2706_MOESM5_ESM.pdf-1-CD4
Genes (5): CD14, CD40, CXCR5, ITGAE, NCAM1
